Paper: PMC3717130
Source: Rummagene, which extracts columns of genes from supplementary tables. Genes are given as human symbols even where the study used another organism, and not in the table's order.

Column: 1471-2105-14-221-S6.xlsx-Sheet1-Synovial_Marker
Caption: shown in Figure 8, and their frequencies across VPops are summarized in Additional file **6**  Additional file 6Frequency of occurrence of synovial mediators amongst the best five regressors for the alternate virtual populations. Multivariate linear regression was used to identify baseline synovial mediators most predictive of the response to rituximab  Click here for file
Genes (23): FGF2, MMP2, TNFRSF11B, IFNB1, TNF, TIMP1, CX3CL1, IL4, IFNG, TNFSF13B, IL2, MMP3, COMP, IL10, IL6R, CXCL10, VEGFA, IL6, CCL2, MMP9, IL1B, IL18, CXCL12
